Paper: PMC6854708 (part 13 of 17)
Source: Rummagene, which extracts columns of genes from supplementary tables. Genes are given as human symbols even where the study used another organism, and not in the table's order.

Column: 12920_2019_586_MOESM8_ESM.xlsx-gene_by_patient-Unnamed_985
Caption: different sizes of differentially expressed genes for different patients (Fig. 4a and Additional file **8**)  Additional file 8: Table S7. IDASeq analysis
Genes (6): MCF2L, CCDC146, DMKN, ITGAE, NEIL3, TMT1B

Column: 12920_2019_586_MOESM8_ESM.xlsx-gene_by_patient-Unnamed_986
Caption: different sizes of differentially expressed genes for different patients (Fig. 4a and Additional file **8**)  Additional file 8: Table S7. IDASeq analysis
Genes (7): PPFIBP1, IER3IP1, COLEC12, NLRP11, LRRC28, KLHL12, ANO9

Column: 12920_2019_586_MOESM8_ESM.xlsx-gene_by_patient-Unnamed_987
Caption: different sizes of differentially expressed genes for different patients (Fig. 4a and Additional file **8**)  Additional file 8: Table S7. IDASeq analysis
Genes (7): GJC1, DKK2, FAM222B, PDZD4, CARD6, SDE2, ERAP1

Column: 12920_2019_586_MOESM8_ESM.xlsx-gene_by_patient-Unnamed_988
Caption: different sizes of differentially expressed genes for different patients (Fig. 4a and Additional file **8**)  Additional file 8: Table S7. IDASeq analysis
Genes (7): FOXK2, SCUBE3, NDUFV1, CNST, COX7C, SLAMF6, PLXNB1

Column: 12920_2019_586_MOESM8_ESM.xlsx-gene_by_patient-Unnamed_989
Caption: different sizes of differentially expressed genes for different patients (Fig. 4a and Additional file **8**)  Additional file 8: Table S7. IDASeq analysis
Genes (6): RAB42, ADK, ZNF320, OR10A2, ROR2, NUDT12

Column: 12920_2019_586_MOESM8_ESM.xlsx-gene_by_patient-Unnamed_990
Caption: different sizes of differentially expressed genes for different patients (Fig. 4a and Additional file **8**)  Additional file 8: Table S7. IDASeq analysis
Genes (7): ADAMTS14, TNFSF15, DNAJB1, ART4, PTGDR, CSMD3, MTCH2

Column: 12920_2019_586_MOESM8_ESM.xlsx-gene_by_patient-Unnamed_991
Caption: different sizes of differentially expressed genes for different patients (Fig. 4a and Additional file **8**)  Additional file 8: Table S7. IDASeq analysis
Genes (7): SLIT2, F2RL1, ECT2, RIGI, NUP62CL, TMEM127, TSG101

Column: 12920_2019_586_MOESM8_ESM.xlsx-gene_by_patient-Unnamed_992
Caption: different sizes of differentially expressed genes for different patients (Fig. 4a and Additional file **8**)  Additional file 8: Table S7. IDASeq analysis
Genes (5): LOXL1, ENTPD5, C8G, MSR1, CAV1

Column: 12920_2019_586_MOESM8_ESM.xlsx-gene_by_patient-Unnamed_993
Caption: different sizes of differentially expressed genes for different patients (Fig. 4a and Additional file **8**)  Additional file 8: Table S7. IDASeq analysis
Genes (7): ABCC6, ARHGEF1, SLC3A2, CYP2A7, DNAH2, CD151, BMPR1B

Column: 12920_2019_586_MOESM8_ESM.xlsx-gene_by_patient-Unnamed_994
Caption: different sizes of differentially expressed genes for different patients (Fig. 4a and Additional file **8**)  Additional file 8: Table S7. IDASeq analysis
Genes (7): CIZ1, ITPRID1, PCCB, SH3BGRL, ZNF471, GALK1, TMPPE

Column: 12920_2019_586_MOESM8_ESM.xlsx-gene_by_patient-Unnamed_995
Caption: different sizes of differentially expressed genes for different patients (Fig. 4a and Additional file **8**)  Additional file 8: Table S7. IDASeq analysis
Genes (6): P2RX1, AMDHD1, ZFYVE19, LRP3, CFAP144, MX1

Column: 12920_2019_586_MOESM8_ESM.xlsx-gene_by_patient-Unnamed_996
Caption: different sizes of differentially expressed genes for different patients (Fig. 4a and Additional file **8**)  Additional file 8: Table S7. IDASeq analysis
Genes (7): RPL21, PYGO1, ZNF175, H2AC11, ADAMTSL1, EPHB6, SORBS2

Column: 12920_2019_586_MOESM8_ESM.xlsx-gene_by_patient-Unnamed_997
Caption: different sizes of differentially expressed genes for different patients (Fig. 4a and Additional file **8**)  Additional file 8: Table S7. IDASeq analysis
Genes (7): VPS39, CHI3L1, CNNM4, IMPACT, LST1, ADAMTS16, FBXL19

Column: 12920_2019_586_MOESM8_ESM.xlsx-gene_by_patient-Unnamed_998
Caption: different sizes of differentially expressed genes for different patients (Fig. 4a and Additional file **8**)  Additional file 8: Table S7. IDASeq analysis
Genes (7): PRRG4, TAPT1, YEATS2, DSE, GPC6, RFC3, INPP5J

Column: 12920_2019_586_MOESM8_ESM.xlsx-gene_by_patient-Unnamed_999
Caption: different sizes of differentially expressed genes for different patients (Fig. 4a and Additional file **8**)  Additional file 8: Table S7. IDASeq analysis
Genes (7): CYP4F3, IGSF11, RCOR1, LPAR6, TAF5L, MASP1, TATDN2

Column: 12920_2019_586_MOESM8_ESM.xlsx-gene_by_patient-Unnamed_1000
Caption: different sizes of differentially expressed genes for different patients (Fig. 4a and Additional file **8**)  Additional file 8: Table S7. IDASeq analysis
Genes (6): CALHM6, MOGAT2, HOXA10, SAP18, SND1, PLIN5

Column: 12920_2019_586_MOESM8_ESM.xlsx-gene_by_patient-Unnamed_1001
Caption: different sizes of differentially expressed genes for different patients (Fig. 4a and Additional file **8**)  Additional file 8: Table S7. IDASeq analysis
Genes (6): CDX2, EMP3, UNKL, SLC22A10, PCBD1, RAVER1

Column: 12920_2019_586_MOESM8_ESM.xlsx-gene_by_patient-Unnamed_1002
Caption: different sizes of differentially expressed genes for different patients (Fig. 4a and Additional file **8**)  Additional file 8: Table S7. IDASeq analysis
Genes (6): CCN3, PRKD1, STK17B, KLRB1, PHACTR2, JPH1

Column: 12920_2019_586_MOESM8_ESM.xlsx-gene_by_patient-Unnamed_1003
Caption: different sizes of differentially expressed genes for different patients (Fig. 4a and Additional file **8**)  Additional file 8: Table S7. IDASeq analysis
Genes (7): SV2B, APOO, FKBP5, BTBD9, C12orf75, MSH5, CADPS

Column: 12920_2019_586_MOESM8_ESM.xlsx-gene_by_patient-Unnamed_1004
Caption: different sizes of differentially expressed genes for different patients (Fig. 4a and Additional file **8**)  Additional file 8: Table S7. IDASeq analysis
Genes (7): NOXA1, AWAT1, SLC6A1, SLC1A3, NCAPG, MAPK10, CERS3

Column: 12920_2019_586_MOESM8_ESM.xlsx-gene_by_patient-Unnamed_1005
Caption: different sizes of differentially expressed genes for different patients (Fig. 4a and Additional file **8**)  Additional file 8: Table S7. IDASeq analysis
Genes (6): PCDHA9, IFIT2, TINAGL1, SLC20A1, SPP2, MZF1

Column: 12920_2019_586_MOESM8_ESM.xlsx-gene_by_patient-Unnamed_1006
Caption: different sizes of differentially expressed genes for different patients (Fig. 4a and Additional file **8**)  Additional file 8: Table S7. IDASeq analysis
Genes (7): CLDN10, ANXA10, UTP25, OTULIN, PLXNA1, RPGR, RIBC2

Column: 12920_2019_586_MOESM8_ESM.xlsx-gene_by_patient-Unnamed_1007
Caption: different sizes of differentially expressed genes for different patients (Fig. 4a and Additional file **8**)  Additional file 8: Table S7. IDASeq analysis
Genes (7): THBD, SHROOM2, WIPF1, FAM120B, ERMARD, PLD1, TOM1

Column: 12920_2019_586_MOESM8_ESM.xlsx-gene_by_patient-Unnamed_1008
Caption: different sizes of differentially expressed genes for different patients (Fig. 4a and Additional file **8**)  Additional file 8: Table S7. IDASeq analysis
Genes (7): CCR7, OSBPL7, IRF8, CCDC137, HSF4, VPS36, EPN2

Column: 12920_2019_586_MOESM8_ESM.xlsx-gene_by_patient-Unnamed_1009
Caption: different sizes of differentially expressed genes for different patients (Fig. 4a and Additional file **8**)  Additional file 8: Table S7. IDASeq analysis
Genes (7): GALP, LZTS1, COQ9, FLI1, CXCL9, CCNJL, TROAP

Column: 12920_2019_586_MOESM8_ESM.xlsx-gene_by_patient-Unnamed_1010
Caption: different sizes of differentially expressed genes for different patients (Fig. 4a and Additional file **8**)  Additional file 8: Table S7. IDASeq analysis
Genes (7): NMRK1, EPSTI1, NIT2, TARBP1, PXMP2, TNFAIP6, UCP2

Column: 12920_2019_586_MOESM8_ESM.xlsx-gene_by_patient-Unnamed_1011
Caption: different sizes of differentially expressed genes for different patients (Fig. 4a and Additional file **8**)  Additional file 8: Table S7. IDASeq analysis
Genes (7): TMEM26, POLR2K, REEP2, PHF8, RFLNB, SYPL2, PCDHA8

Column: 12920_2019_586_MOESM8_ESM.xlsx-gene_by_patient-Unnamed_1012
Caption: different sizes of differentially expressed genes for different patients (Fig. 4a and Additional file **8**)  Additional file 8: Table S7. IDASeq analysis
Genes (7): BCAS1, RBM27, RNASET2, STK33, PGBD1, VASH1, GRIN2A

Column: 12920_2019_586_MOESM8_ESM.xlsx-gene_by_patient-Unnamed_1013
Caption: different sizes of differentially expressed genes for different patients (Fig. 4a and Additional file **8**)  Additional file 8: Table S7. IDASeq analysis
Genes (7): SLC25A1, GDF11, ORAI2, NDUFB5, PRKD1, PAIP2, MIEF1

Column: 12920_2019_586_MOESM8_ESM.xlsx-gene_by_patient-Unnamed_1014
Caption: different sizes of differentially expressed genes for different patients (Fig. 4a and Additional file **8**)  Additional file 8: Table S7. IDASeq analysis
Genes (6): APOBEC3A, SLC6A12, TACC3, KCNQ3, PTN, BMP4

Column: 12920_2019_586_MOESM8_ESM.xlsx-gene_by_patient-Unnamed_1015
Caption: different sizes of differentially expressed genes for different patients (Fig. 4a and Additional file **8**)  Additional file 8: Table S7. IDASeq analysis
Genes (6): EN2, YJU2, ABCD2, KDELR3, DHODH, LIFR

Column: 12920_2019_586_MOESM8_ESM.xlsx-gene_by_patient-Unnamed_1016
Caption: different sizes of differentially expressed genes for different patients (Fig. 4a and Additional file **8**)  Additional file 8: Table S7. IDASeq analysis
Genes (7): GPX8, MCM6, SNTG1, PAN2, SDHD, DCPH1, CYSTM1

Column: 12920_2019_586_MOESM8_ESM.xlsx-gene_by_patient-Unnamed_1017
Caption: different sizes of differentially expressed genes for different patients (Fig. 4a and Additional file **8**)  Additional file 8: Table S7. IDASeq analysis
Genes (7): ADCY7, SLC44A2, LARS1, CBFB, KNTC1, HMGCS1, SEC14L2

Column: 12920_2019_586_MOESM8_ESM.xlsx-gene_by_patient-Unnamed_1018
Caption: different sizes of differentially expressed genes for different patients (Fig. 4a and Additional file **8**)  Additional file 8: Table S7. IDASeq analysis
Genes (6): ZNF548, H2AC25, ZNF608, CDC20B, RNF180, ARNT

Column: 12920_2019_586_MOESM8_ESM.xlsx-gene_by_patient-Unnamed_1019
Caption: different sizes of differentially expressed genes for different patients (Fig. 4a and Additional file **8**)  Additional file 8: Table S7. IDASeq analysis
Genes (7): SYK, SLC35E3, WIPI1, ZNF347, TBX18, MAML2, RSPH1

Column: 12920_2019_586_MOESM8_ESM.xlsx-gene_by_patient-Unnamed_1020
Caption: different sizes of differentially expressed genes for different patients (Fig. 4a and Additional file **8**)  Additional file 8: Table S7. IDASeq analysis
Genes (7): INSYN1, KLHDC7A, BTK, TMEM41A, APOH, GCNT1, CD1C

Column: 12920_2019_586_MOESM8_ESM.xlsx-gene_by_patient-Unnamed_1021
Caption: different sizes of differentially expressed genes for different patients (Fig. 4a and Additional file **8**)  Additional file 8: Table S7. IDASeq analysis
Genes (7): DHTKD1, MDFI, OTUD6B, FRAS1, PSMB4, DKK3, TAAR1

Column: 12920_2019_586_MOESM8_ESM.xlsx-gene_by_patient-Unnamed_1022
Caption: different sizes of differentially expressed genes for different patients (Fig. 4a and Additional file **8**)  Additional file 8: Table S7. IDASeq analysis
Genes (7): PCDHA10, CD3D, TNNI1, ABLIM2, CHAF1A, FGF13, TICRR

Column: 12920_2019_586_MOESM8_ESM.xlsx-gene_by_patient-Unnamed_1023
Caption: different sizes of differentially expressed genes for different patients (Fig. 4a and Additional file **8**)  Additional file 8: Table S7. IDASeq analysis
Genes (6): GALNS, SLC24A3, SIRAL2, SLC2A3, COMP, CDC42BPG

Column: 12920_2019_586_MOESM8_ESM.xlsx-gene_by_patient-Unnamed_1024
Caption: different sizes of differentially expressed genes for different patients (Fig. 4a and Additional file **8**)  Additional file 8: Table S7. IDASeq analysis
Genes (6): SFRP5, SPINDOC, SLC25A18, AQP11, ZNF528, SSX2IP

Column: 12920_2019_586_MOESM8_ESM.xlsx-gene_by_patient-Unnamed_1025
Caption: different sizes of differentially expressed genes for different patients (Fig. 4a and Additional file **8**)  Additional file 8: Table S7. IDASeq analysis
Genes (7): NSF, UBE2I, KCTD12, CYP26B1, NEGR1, ADM, WWC1

Column: 12920_2019_586_MOESM8_ESM.xlsx-gene_by_patient-Unnamed_1026
Caption: different sizes of differentially expressed genes for different patients (Fig. 4a and Additional file **8**)  Additional file 8: Table S7. IDASeq analysis
Genes (7): PRRX1, ZNF304, NFATC4, ARPP21, TENM2, SSUH2, NR1H2

Column: 12920_2019_586_MOESM8_ESM.xlsx-gene_by_patient-Unnamed_1027
Caption: different sizes of differentially expressed genes for different patients (Fig. 4a and Additional file **8**)  Additional file 8: Table S7. IDASeq analysis
Genes (7): SHD, RUNX1, LAMP5, GIMAP4, LYPLAL1, KCNJ2, TYMS

Column: 12920_2019_586_MOESM8_ESM.xlsx-gene_by_patient-Unnamed_1028
Caption: different sizes of differentially expressed genes for different patients (Fig. 4a and Additional file **8**)  Additional file 8: Table S7. IDASeq analysis
Genes (7): AXL, LURAP1L, AIF1L, ATP11C, VWC2L, KIAA1614, HSD17B2

Column: 12920_2019_586_MOESM8_ESM.xlsx-gene_by_patient-Unnamed_1029
Caption: different sizes of differentially expressed genes for different patients (Fig. 4a and Additional file **8**)  Additional file 8: Table S7. IDASeq analysis
Genes (7): ALKBH2, FLT3, NARF, DSCAML1, DCLRE1C, AGPAT5, AKR1A1

Column: 12920_2019_586_MOESM8_ESM.xlsx-gene_by_patient-Unnamed_1030
Caption: different sizes of differentially expressed genes for different patients (Fig. 4a and Additional file **8**)  Additional file 8: Table S7. IDASeq analysis
Genes (7): ZNF521, AGXT2, CXCL1, SELENOO, ZNF28, H2AC13, RIPOR2

Column: 12920_2019_586_MOESM8_ESM.xlsx-gene_by_patient-Unnamed_1031
Caption: different sizes of differentially expressed genes for different patients (Fig. 4a and Additional file **8**)  Additional file 8: Table S7. IDASeq analysis
Genes (7): TIPARP, TIMP3, F2, SLC9B2, RHOQ, SALL2, NEK3

Column: 12920_2019_586_MOESM8_ESM.xlsx-gene_by_patient-Unnamed_1032
Caption: different sizes of differentially expressed genes for different patients (Fig. 4a and Additional file **8**)  Additional file 8: Table S7. IDASeq analysis
Genes (7): ATP1A2, EFEMP2, IER5L, DTX1, WIPI1, SLC38A12, TTLL7

Column: 12920_2019_586_MOESM8_ESM.xlsx-gene_by_patient-Unnamed_1033
Caption: different sizes of differentially expressed genes for different patients (Fig. 4a and Additional file **8**)  Additional file 8: Table S7. IDASeq analysis
Genes (7): TRERF1, ACP5, ZBTB7B, RNF24, PURA, ZNF606, SULT1B1

Column: 12920_2019_586_MOESM8_ESM.xlsx-gene_by_patient-Unnamed_1034
Caption: different sizes of differentially expressed genes for different patients (Fig. 4a and Additional file **8**)  Additional file 8: Table S7. IDASeq analysis
Genes (7): RAB4A, AKR1A1, RASAL1, HSD17B11, CILP, C1QTNF1, TLL1

Column: 12920_2019_586_MOESM8_ESM.xlsx-gene_by_patient-Unnamed_1035
Caption: different sizes of differentially expressed genes for different patients (Fig. 4a and Additional file **8**)  Additional file 8: Table S7. IDASeq analysis
Genes (7): CD19, KCNAB2, SEC13, TRAM1L1, SPIDR, ETAA1, HLA-DMB

Column: 12920_2019_586_MOESM8_ESM.xlsx-gene_by_patient-Unnamed_1036
Caption: different sizes of differentially expressed genes for different patients (Fig. 4a and Additional file **8**)  Additional file 8: Table S7. IDASeq analysis
Genes (7): LCP1, ZFP3, SLC35F6, CACHD1, CHPT1, MXRA7, DCAF15

Column: 12920_2019_586_MOESM8_ESM.xlsx-gene_by_patient-Unnamed_1037
Caption: different sizes of differentially expressed genes for different patients (Fig. 4a and Additional file **8**)  Additional file 8: Table S7. IDASeq analysis
Genes (7): P2RY1, TSEN2, SAMHD1, SYT7, CCR8, TRIQK, REC8

Column: 12920_2019_586_MOESM8_ESM.xlsx-gene_by_patient-Unnamed_1038
Caption: different sizes of differentially expressed genes for different patients (Fig. 4a and Additional file **8**)  Additional file 8: Table S7. IDASeq analysis
Genes (7): IPO5, BFSP2, ICE1, TLR6, ANO9, TXNL4A, ERC2

Column: 12920_2019_586_MOESM8_ESM.xlsx-gene_by_patient-Unnamed_1039
Caption: different sizes of differentially expressed genes for different patients (Fig. 4a and Additional file **8**)  Additional file 8: Table S7. IDASeq analysis
Genes (6): STARD3, NCKAP1L, LRP1, ZSCAN18, TANGO2, C1QL4

Column: 12920_2019_586_MOESM8_ESM.xlsx-gene_by_patient-Unnamed_1040
Caption: different sizes of differentially expressed genes for different patients (Fig. 4a and Additional file **8**)  Additional file 8: Table S7. IDASeq analysis
Genes (7): UBLCP1, TAGAP, CDCA7, DRAM1, CARD6, SLC1A1, SNX9

Column: 12920_2019_586_MOESM8_ESM.xlsx-gene_by_patient-Unnamed_1041
Caption: different sizes of differentially expressed genes for different patients (Fig. 4a and Additional file **8**)  Additional file 8: Table S7. IDASeq analysis
Genes (7): AVPR1A, PRTFDC1, ST14, CSPG4, KCNMB3, CCDC28A, COLEC11

Column: 12920_2019_586_MOESM8_ESM.xlsx-gene_by_patient-Unnamed_1042
Caption: different sizes of differentially expressed genes for different patients (Fig. 4a and Additional file **8**)  Additional file 8: Table S7. IDASeq analysis
Genes (7): LSP1, GALNT5, STOML2, RAB27B, EVPL, CYBRD1, C12orf60

Column: 12920_2019_586_MOESM8_ESM.xlsx-gene_by_patient-Unnamed_1043
Caption: different sizes of differentially expressed genes for different patients (Fig. 4a and Additional file **8**)  Additional file 8: Table S7. IDASeq analysis
Genes (7): POGLUT1, XKR4, ZNF226, FAM110C, SEC14L4, GABARAPL1, HS3ST2

Column: 12920_2019_586_MOESM8_ESM.xlsx-gene_by_patient-Unnamed_1044
Caption: different sizes of differentially expressed genes for different patients (Fig. 4a and Additional file **8**)  Additional file 8: Table S7. IDASeq analysis
Genes (7): DTD2, TNFRSF21, FBXO17, FAM171A1, GPR174, STAT4, CAVIN2

Column: 12920_2019_586_MOESM8_ESM.xlsx-gene_by_patient-Unnamed_1045
Caption: different sizes of differentially expressed genes for different patients (Fig. 4a and Additional file **8**)  Additional file 8: Table S7. IDASeq analysis
Genes (7): ACBD3, MPST, TARBP2, BCAN, PAQR7, EVL, CNTROB

Column: 12920_2019_586_MOESM8_ESM.xlsx-gene_by_patient-Unnamed_1046
Caption: different sizes of differentially expressed genes for different patients (Fig. 4a and Additional file **8**)  Additional file 8: Table S7. IDASeq analysis
Genes (7): DMPK, NKX3-2, LIPN, SLC25A15, CD3E, ADA2, ZNF43

Column: 12920_2019_586_MOESM8_ESM.xlsx-gene_by_patient-Unnamed_1047
Caption: different sizes of differentially expressed genes for different patients (Fig. 4a and Additional file **8**)  Additional file 8: Table S7. IDASeq analysis
Genes (7): KLHL24, UBE2O, APOC2, TMEM25, ST8SIA6, SNX25, SEMA3G

Column: 12920_2019_586_MOESM8_ESM.xlsx-gene_by_patient-Unnamed_1048
Caption: different sizes of differentially expressed genes for different patients (Fig. 4a and Additional file **8**)  Additional file 8: Table S7. IDASeq analysis
Genes (7): IFI27L2, AMACR, PCGF3, FASN, TMED6, GLS2, KIF5C

Column: 12920_2019_586_MOESM8_ESM.xlsx-gene_by_patient-Unnamed_1049
Caption: different sizes of differentially expressed genes for different patients (Fig. 4a and Additional file **8**)  Additional file 8: Table S7. IDASeq analysis
Genes (7): SPTLC3, CHRNA5, RNF11, C4orf51, CD74, SOD1, KCNE4

Column: 12920_2019_586_MOESM8_ESM.xlsx-gene_by_patient-Unnamed_1050
Caption: different sizes of differentially expressed genes for different patients (Fig. 4a and Additional file **8**)  Additional file 8: Table S7. IDASeq analysis
Genes (7): IL2RB, NR2F6, MRPL46, CELF2, GAREM1, SFSWAP, COTL1

Column: 12920_2019_586_MOESM8_ESM.xlsx-gene_by_patient-Unnamed_1051
Caption: different sizes of differentially expressed genes for different patients (Fig. 4a and Additional file **8**)  Additional file 8: Table S7. IDASeq analysis
Genes (7): ZFP30, VPS13A, INSIG1, THBS1, ICAM2, EIF3J, CACNA1C

Column: 12920_2019_586_MOESM8_ESM.xlsx-gene_by_patient-Unnamed_1052
Caption: different sizes of differentially expressed genes for different patients (Fig. 4a and Additional file **8**)  Additional file 8: Table S7. IDASeq analysis
Genes (7): TP53INP2, OR13H1, NLGN4X, KIF23, SOWAHC, PAQR9, RAPGEF5

Column: 12920_2019_586_MOESM8_ESM.xlsx-gene_by_patient-Unnamed_1053
Caption: different sizes of differentially expressed genes for different patients (Fig. 4a and Additional file **8**)  Additional file 8: Table S7. IDASeq analysis
Genes (6): LSM8, HLA-DRA, OGN, LAP3, MARS2, CYP27A1

Column: 12920_2019_586_MOESM8_ESM.xlsx-gene_by_patient-Unnamed_1054
Caption: different sizes of differentially expressed genes for different patients (Fig. 4a and Additional file **8**)  Additional file 8: Table S7. IDASeq analysis
Genes (7): LBH, CLIC1, STAP1, ZNF684, C1QA, KCNT2, PAQR9

Column: 12920_2019_586_MOESM8_ESM.xlsx-gene_by_patient-Unnamed_1055
Caption: different sizes of differentially expressed genes for different patients (Fig. 4a and Additional file **8**)  Additional file 8: Table S7. IDASeq analysis
Genes (7): MMP14, CYP4F3, TSLIG3C, TUBA1A, SFMBT2, RBP4, PIMREG

Column: 12920_2019_586_MOESM8_ESM.xlsx-gene_by_patient-Unnamed_1056
Caption: different sizes of differentially expressed genes for different patients (Fig. 4a and Additional file **8**)  Additional file 8: Table S7. IDASeq analysis
Genes (7): ACSL6, CLCN7, BPNT2, APEX1, DIAPH2, SAMD3, CCNO

Column: 12920_2019_586_MOESM8_ESM.xlsx-gene_by_patient-Unnamed_1057
Caption: different sizes of differentially expressed genes for different patients (Fig. 4a and Additional file **8**)  Additional file 8: Table S7. IDASeq analysis
Genes (7): GLRA2, EYA1, MUC2, IFIT2, CCDC88C, FRRS1L, NDUFS2

Column: 12920_2019_586_MOESM8_ESM.xlsx-gene_by_patient-Unnamed_1058
Caption: different sizes of differentially expressed genes for different patients (Fig. 4a and Additional file **8**)  Additional file 8: Table S7. IDASeq analysis
Genes (7): OLFML3, CACUL1, KCNE4, AXIN1, PDZK1, PFDN2, ALOX5

Column: 12920_2019_586_MOESM8_ESM.xlsx-gene_by_patient-Unnamed_1059
Caption: different sizes of differentially expressed genes for different patients (Fig. 4a and Additional file **8**)  Additional file 8: Table S7. IDASeq analysis
Genes (7): ARNT2, ZBTB10, AIF1, ATOX1, APOOL, RETN, PRSS53

Column: 12920_2019_586_MOESM8_ESM.xlsx-gene_by_patient-Unnamed_1060
Caption: different sizes of differentially expressed genes for different patients (Fig. 4a and Additional file **8**)  Additional file 8: Table S7. IDASeq analysis
Genes (7): TNPO2, BARX2, TGIF2LX, ADAM22, RILP, PLEKHG1, MYRIP

Column: 12920_2019_586_MOESM8_ESM.xlsx-gene_by_patient-Unnamed_1061
Caption: different sizes of differentially expressed genes for different patients (Fig. 4a and Additional file **8**)  Additional file 8: Table S7. IDASeq analysis
Genes (7): MARCHF2, ZNF580, EDNRB, PCLAF, ACADM, MRGPRF, FGFR1

Column: 12920_2019_586_MOESM8_ESM.xlsx-gene_by_patient-Unnamed_1062
Caption: different sizes of differentially expressed genes for different patients (Fig. 4a and Additional file **8**)  Additional file 8: Table S7. IDASeq analysis
Genes (7): AGPAT4, STK26, CMTM3, CFAP57, OLFML2A, CYP2S1, PCDHGA3

Column: 12920_2019_586_MOESM8_ESM.xlsx-gene_by_patient-Unnamed_1063
Caption: different sizes of differentially expressed genes for different patients (Fig. 4a and Additional file **8**)  Additional file 8: Table S7. IDASeq analysis
Genes (6): TRIP11, LPL, S1PR3, MOB3B, ZDHHC20, GPATCH8

Column: 12920_2019_586_MOESM8_ESM.xlsx-gene_by_patient-Unnamed_1064
Caption: different sizes of differentially expressed genes for different patients (Fig. 4a and Additional file **8**)  Additional file 8: Table S7. IDASeq analysis
Genes (7): GPRASP3, NIBAN2, ZDHHC23, ZNF311, POU5F1, OLFML2B, CMBL

Column: 12920_2019_586_MOESM8_ESM.xlsx-gene_by_patient-Unnamed_1065
Caption: different sizes of differentially expressed genes for different patients (Fig. 4a and Additional file **8**)  Additional file 8: Table S7. IDASeq analysis
Genes (7): DMC1, CNTNAP4, MFAP3, SCML2, IRF2BPL, KDM3A, HMGB2

Column: 12920_2019_586_MOESM8_ESM.xlsx-gene_by_patient-Unnamed_1066
Caption: different sizes of differentially expressed genes for different patients (Fig. 4a and Additional file **8**)  Additional file 8: Table S7. IDASeq analysis
Genes (7): TTC13, TCEA1, LIN28B, RGS10, WDR35, PDGFD, SULT1C3

Column: 12920_2019_586_MOESM8_ESM.xlsx-gene_by_patient-Unnamed_1067
Caption: different sizes of differentially expressed genes for different patients (Fig. 4a and Additional file **8**)  Additional file 8: Table S7. IDASeq analysis
Genes (7): SDSL, DNAAF4, GYG2, ANXA3, PLA2G2A, ARHGDIA, GPR176

Column: 12920_2019_586_MOESM8_ESM.xlsx-gene_by_patient-Unnamed_1068
Caption: different sizes of differentially expressed genes for different patients (Fig. 4a and Additional file **8**)  Additional file 8: Table S7. IDASeq analysis
Genes (7): INKA2, FBXW2, AMIGO1, GABBR1, ADGRG7, PVR, MAPK1IP1L

Column: 12920_2019_586_MOESM8_ESM.xlsx-gene_by_patient-Unnamed_1069
Caption: different sizes of differentially expressed genes for different patients (Fig. 4a and Additional file **8**)  Additional file 8: Table S7. IDASeq analysis
Genes (7): GLRX5, CKB, PLK3, RCC2, CTPS1, DKK3, ADCK2

Column: 12920_2019_586_MOESM8_ESM.xlsx-gene_by_patient-Unnamed_1070
Caption: different sizes of differentially expressed genes for different patients (Fig. 4a and Additional file **8**)  Additional file 8: Table S7. IDASeq analysis
Genes (7): MAP6, SLC9A7, SHANK3, RAB11FIP4, ISG20, ZC3H12D, CALHM5

Column: 12920_2019_586_MOESM8_ESM.xlsx-gene_by_patient-Unnamed_1071
Caption: different sizes of differentially expressed genes for different patients (Fig. 4a and Additional file **8**)  Additional file 8: Table S7. IDASeq analysis
Genes (7): GJA3, NRSN1, MRPL13, ATP5MC1, CXCL10, TTLL3, COG1

Column: 12920_2019_586_MOESM8_ESM.xlsx-gene_by_patient-Unnamed_1072
Caption: different sizes of differentially expressed genes for different patients (Fig. 4a and Additional file **8**)  Additional file 8: Table S7. IDASeq analysis
Genes (7): FGF1, GIN1, VAV1, STARD13, FAM162A, MYO18A, FCER2

Column: 12920_2019_586_MOESM8_ESM.xlsx-gene_by_patient-Unnamed_1073
Caption: different sizes of differentially expressed genes for different patients (Fig. 4a and Additional file **8**)  Additional file 8: Table S7. IDASeq analysis
Genes (7): MCM3, PAPPA, BCL2L10, RBPMS, ADCY10, ITPKC, FCRLA

Column: 12920_2019_586_MOESM8_ESM.xlsx-gene_by_patient-Unnamed_1074
Caption: different sizes of differentially expressed genes for different patients (Fig. 4a and Additional file **8**)  Additional file 8: Table S7. IDASeq analysis
Genes (7): EPC2, EPS8L2, TMEM200B, FOXO1, KCNN4, PREB, WDR74

Column: 12920_2019_586_MOESM8_ESM.xlsx-gene_by_patient-Unnamed_1075
Caption: different sizes of differentially expressed genes for different patients (Fig. 4a and Additional file **8**)  Additional file 8: Table S7. IDASeq analysis
Genes (7): SYT11, LENG8, VWA7, CMTM8, TERT, MXRA8, IL10RB

Column: 12920_2019_586_MOESM8_ESM.xlsx-gene_by_patient-Unnamed_1076
Caption: different sizes of differentially expressed genes for different patients (Fig. 4a and Additional file **8**)  Additional file 8: Table S7. IDASeq analysis
Genes (7): CXCL10, FUT4, EBP, NEBL, OSGEP, DDI2, WAS

Column: 12920_2019_586_MOESM8_ESM.xlsx-gene_by_patient-Unnamed_1077
Caption: different sizes of differentially expressed genes for different patients (Fig. 4a and Additional file **8**)  Additional file 8: Table S7. IDASeq analysis
Genes (7): TEAD2, OXNAD1, HCK, KAZN, LYVE1, HMGB3, PPP1R3F

Column: 12920_2019_586_MOESM8_ESM.xlsx-gene_by_patient-Unnamed_1078
Caption: different sizes of differentially expressed genes for different patients (Fig. 4a and Additional file **8**)  Additional file 8: Table S7. IDASeq analysis
Genes (6): ENTPD6, ZNF121, MIER3, ETV6, CDC20B, STEAP4
